Paper: PMC7382753
Gene lists read by software from the paper's tables and supplementary files (Rummagene). Names were converted to human gene symbols, whatever the organism studied; row order is not kept.

Column: OMCL2020-1904609.nxml--Unnamed_0
Caption: expression related with mitochondrial energy metabolism by a PCR array kit. As shown in **Table 2**  Expression of mitochondrial energy metabolism-related genes between insulin resistance (insulin) and insulin resistance+sodium butyrate (NaB/insulin) treatment groupsATP12AATP4AATP4BATP5A1ATP5BATP5C1ATP5F1ATP5G1ATP5G2ATP5G3ATP5HATP5IATP5JATP5J2ATP5LATP5OATP6V0A2ATP6V0D2ATP6V1C2ATP6V1E2ATP6V1G3BCS1LCOX4I1COX4I2COX5ACOX5BCOX6A1COX6A2COX6B1COX6B2COX6CCOX7A2COX7A2LCOX7BCOX8ACOX8CCYC1LHPPNDUFA1NDUFA10NDUFA11NDUFA2NDUFA3NDUFA4NDUFA5NDUFA6NDUFA7NDUFA8NDUFAB1NDUFB10NDUFB2NDUFB3NDUFB4NDUFB5NDUFB6NDUFB7NDUFB8NDUFB9NDUFC1NDUFC2NDUFS1NDUFS2NDUFS3NDUFS4NDUFS5NDUFS6NDUFS7NDUFS8NDUFV1NDUFV2NDUFV3OXA1LPPA1PPA2SDHASDHBSDHCSDHDUQCR11UQCRC1UQCRC2UQCRFS1UQCRHUQCRQ
Genes (7): HDAC4 HDAC3 ACADS SLC2A4 HADH CPT1A SLC2A2

Column: OMCL2020-1904609.nxml--Gene
Genes (84): NDUFA2 ATP4B NDUFV2 ATP6V1E2 NDUFA7 ATP5MC3 NDUFA11 NDUFA8 NDUFS1 NDUFB9 UQCRFS1 BCS1L COX6A1 UQCRC2 NDUFA10 NDUFB4 UQCRH ATP5F1A NDUFAB1 ATP5PF NDUFV1 COX7A2L ATP5PD NDUFV3 NDUFA1 NDUFS3 UQCR11 NDUFS2 NDUFS8 ATP6V1C2 NDUFB5 NDUFB10 NDUFS6 NDUFB7 NDUFS7 ATP5F1B ATP5MC1 COX5B COX8A COX6B2 COX7B COX5A ATP5PO NDUFS4 NDUFB6 COXFA4 ATP5ME SDHB COX4I2 SDHC COX4I1 SDHD ATP6V1G3 COX6C ATP5MC2 OXA1L COX7A2 COX8C NDUFB2 PPA2 NDUFA3 SDHA ATP6V0D2 COX6A2 ATP5F1C COX6B1 NDUFS5 CYC1 PPA1 ATP12A UQCRQ NDUFB3 ATP5MF ATP5PB NDUFA6 NDUFC1 NDUFC2 ATP6V0A2 UQCRC1 ATP5MG NDUFA5 LHPP ATP4A NDUFB8
